Paper: PMC12794184
Gene lists read by software from the paper's tables and supplementary files (Rummagene). Names were converted to human gene symbols, whatever the organism studied; row order is not kept.

Column: jbr-40-1-11-S1.pdf-5-Supplementary_Table_3
Genes (23): IFITM1 IFITM10 IFITM2 IFITM3 IFITM5 IFNAR1 IFNAR2 IFNGR1 IFNGR2 IFNL1 IFNLR1 IL6 IRF1 IRF4 IRF5 IRF6 IRF7 IRF8 IRF9 PRRT1 PRRT2 SYNDIG1L TMEM91
